Gene lists read by software from the paper's tables and supplementary files (Rummagene). Names were converted to human gene symbols, whatever the organism studied; row order is not kept.

Genes (6): FTH1, COL1A2, BGLAP, SLC7A11, SPP1, GPX4
Column: 10495_2025_2135_MOESM1_ESM.docx-0-Unnamed_0

Paper: PMC12474642
